Paper: PMC10072901
Gene lists read by software from the paper's tables and supplementary files (Rummagene). Names were converted to human gene symbols, whatever the organism studied; row order is not kept.

Column: circrep-5-114-s002.xlsx-Sup_Table3_Af-specific_genes-Gene_Symbol
Caption: AF-LA, AF-RA, Sinus-LA, and Sinus-RA. We first compared AF-LA with Sinus-LA to obtain downregulated (**Supplementary Table 1**)  Supplementary Table 1 Supplementary Table 2 Supplementary Table 3 Supplementary Table 4 Supplementary Table 5
Genes (270): ABCD3 ABHD10 ABRAXAS1 ACTA1 ADAM10 ADAM28 ADAM9 ADAMTS3 AKIRIN1 ALYREF AMFR APOE ARGLU1 ARHGAP5 ARRDC3 ASB11 ASPH ATF3 ATP13A3 ATP6V1A ATP8B4 B3GALT2 B3GLCT BEX2 BLNK C1S CALD1 CANX CAPZA2 CARNS1 CASP1 CAT CBLN2 CCDC50 CCNG2 CD1E CD36 CD46 CDH19 CDV3 CEMIP CEP83 CHGB CLIC4 CNN3 COG3 COL12A1 COL15A1 CRISPLD1 CRTAM CSNK1A1 CST6 CTDSPL2 CTNNA1 CTSS CXCL1 CXCL11 CXCR2 CXCR4 CYP4V2 DBT DDX3X DDX42 DENR DHRS9 DNAJA4 DNAJB4 DOCK10 DPYSL4 DTNA DUSP1 EBF1 EBF2 EBF3 EGFR EIF2S3 EIF4E3 EIF5A EMSY EPAS1 EPB41L2 EPHA3 ETS1 EVI2B EXOC5 FAM13C FAR1 FCER1A FCGR2C FGF12 FGFR1OP2 FLI1 FMO2 FPR3 FRAS1 GAPT GASK1B GFM2 GFPT2 GLIPR2 GLUL GM2A GPM6A GPR160 GPR34 GSN HACD3 HHEX HIPK3 HLA-DQB1 HLA-DRA HSF2 HSP90AB1 IDE IFIT2 IFNGR1 IGDCC4 IGF1R IGLL5 INPP5A ITGA4 ITGB8 JAG1 JAM3 JCHAIN JMJD1C KCNE4 KCNIP2 KLHL7 LBH LIAT1 LRIF1 LRRC39 MAN1A1 MARCKS MATR3 MBNL1 MBNL2 MED30 MEDAG MIER3 MNDA MOB1A MPEG1 MS4A4A MS4A7 MYH11 NAB1 NCF2 NCOA2 NDRG2 NET1 NIPSNAP3B NRAP NRP1 NUCKS1 OGN OGT OSBPL8 OXR1 P2RY12 PCNP PCYOX1 PDCD4 PDE5A PDGFD PDK4 PGRMC1 PHACTR3 PHTF2 PKHD1L1 PKIB PLA2G2A PLAC8 PLEKHF2 PLXNC1 PPFIBP1 PPP1R1C PRP4K PRR15 PRRX1 PSPC1 PTBP2 PTN PTPRC PTPRG PWWP3B QKI RAB23 RAB8B RBMS3 RCAN1 RDX RELN RGS18 RHOB RNASE4 RNF180 RPS20 RSAD2 S100A12 SAMHD1 SCAMP1 SCYL2 SELENOT SENP7 SERPINA1 SERTAD4 SFR1 SGCB SGPP1 SKIC3 SLC16A7 SLC20A1 SLC39A8 SLC8A1 SLMAP SNAI2 SNAP23 SNX13 SOCS2 SORT1 SP1 SPESP1 SPTBN1 SRGN SRSF1 ST6GAL1 ST8SIA4 STEAP4 SULT1C4 TAF9B TASP1 TBL1XR1 TCEAL2 TCF7L2 TGFBR2 TLR4 TMED2 TMEM182 TMOD3 TMPO TMX1 TNFRSF17 TNFRSF19 TOR1AIP1 TRA2A TRDN TRIQK TSC22D3 TTC3 TXNIP UBA6 UBXN4 UEVLD UTP23 UTS2 VAMP3 WNT2B WT1 YTHDF3 YWHAZ ZDBF2 ZEB1 ZFP36L2 ZNF146 ZNF160 ZNF208 ZNF644 ZNF711
